Paper: PMC10055369
Source: Rummagene, which extracts columns of genes from supplementary tables. Genes are given as human symbols even where the study used another organism, and not in the table's order.

Column: media-1.xlsx-Human_ALP-Gene_Symbol
Caption: The list of components of the ALP is presented in **Supplemental Table 1**
Genes (829): FEZ1, PLA2G5, NEU4, CAB39, ATP6V1B2, SRC, NRBF2, TBC1D7, CUL4A, KRAS, BORCS5, PRKCI, MAP1LC3B, TIGAR, PRKAR1B, SAR1A, EIF2AK2, CTSV, CDK5, TSC2, VPS37C, GOLGA2, SNCAIP, GUSB, TFEB, ATF4, DAPK3, CTSD, PHLPP1, STIP1, SGSH, LARS1, TSC1, ATG9B, SEC24D, NFKB2, PTK2, CPTP, VPS4B, FBXW7, SEH1L, CHMP6, RAB12, IDS, CTSB, RAB23, LPIN1, TMEM150B, PLA2G4E, EXOC5, MAP1LC3C, VPS13D, RAB8B, CHMP2A, TANK, ITPR1, TRIM28, TMEM59, BNIP3L, SNAP29, SH3GLB1, TLR4, RUBCN, NOD1, TEX264, MAP1S, TBC1D25, STX7, TP53INP2, SIAH1, CDKN1B, EP300, TAX1BP1, TRAPPC13, DRD2, TPP1, YKT6, PICALM, PLBD1, MAPK8IP1, ARSA, PTPN22, ABHD6, PRKAA1, SIRT1, NPC1, SKP2, EXOC2, ATP6V1G1, ARSB, SAMM50, FNIP1, ELAPOR1, TBC1D17, INS, PIK3R2, ATP6V1G2, HUWE1, BORCS7, CHUK, CSNK2A2, SMURF1, HMGB1, ATP6V0E1, SLC25A4, MTDH, TTI1, ATP6V0E2, RAB4A, OPTN, VAMP2, DRAM2, EVA1A, ATG2B, MON1A, DAP, HEXB, MTMR14, LAMP1, ATL3, TOLLIP, EPG5, FOXO3, PARK7, AMBRA1, NAA10, TECPR2, MEFV, KDM4A, JUN, EEF1A2, CHMP5, FOXK1, HIF1A, WIPI1, VTI1B, REL, YOD1, HPSE, ATP6V0C, SH3BP4, NR1H4, USP30, PACS2, ACP3, WDR81, CTTN, IRS2, PI4K2A, PLD3, SPP1, LAMTOR1, TOMM7, ATP6V1G3, CTSF, RNF5, VPS41, GRAMD1A, PEA15, BAG3, CSNK2A1, ATXN3, PIK3R4, SUPT20H, LRRK2, RRAGA, WDR41, DNM2, TMEM175, YWHAE, ATG2A, CCZ1, CHMP2B, SESN3, UFL1, LAMTOR3, MFN1, PPT1, MTMR3, RAB2A, CCPG1, HERC1, MIOS, PLD1, PRKACA, ZKSCAN3, OGT, FKBP8, PHF23, MAGEA3, TFE3, ATP6V1B1, PRKACG, KAT5, GLUD1, VPS18, KPTN, ATP6V0A1, CHMP3, QSOX1, SAR1B, SNX4, PRKCD, RPTOR, WDFY3, IGF1, FOSB, RNF166, BNIP1, HGSNAT, CHMP4A, RAB33B, IGF2BP1, IGBP1, ATG5, PIK3R1, DRD3, VPS37A, GLA, TRIM23, CCL2, KLHL22, LRSAM1, VPS39, RAB1B, ATP6V1D, SMPD1, SEC23IP, TRAPPC5, CSNK1D, DDB1, TAB2, ULK3, RRAGB, VPS37B, SEC24B, STK11, GABARAP, STK3, KIF1B, MAP1LC3A, WAC, PRKAB2, AZI2, MAPK1, PRKACB, FLCN, STS, ARL8B, CAMKK2, YWHAZ, ARL8A, VTI1A, TBK1, RELB, LAPTM4B, USP22, MFN2, ACBD5, NFKBIB, STAT1, BORCS8, PLA2G10, FOSL2, BIRC6, EXOC6, KXD1, TNFAIP3, GABARAPL1, WIPI2, NEU1, RETREG1, LAMTOR2, SPG11, MYCBP2, CDK5RAP3, ATP6V1E1, DNASE2, PRKAG2, EZH2, BECN1, CLEC16A, ATG4C, STING1, PMAIP1, STX12, RAB29, ATP6V0D2, PEG3, RRAGC, EXOC8, BNIP3, RAB24, SHOC2, HRAS, RAB21, TAB3, ATM, SNAPIN, DDIT4, GNAI3, SCOC, IL4, PPP2R2A, CCZ1B, RIGI, CTBS, FOXO1, IL13, ERN1, ACP5, SEC23B, GABARAPL2, GNS, PON2, TCIRG1, HSPB8, MANBA, SEC31A, MLST8, ARFIP2, RTN3, UBE2L3, SIK2, EXOC4, CTSA, EIF2S1, VAMP7, CUL1, ATG3, PDPK1, UBXN6, PIK3CA, LRRK1, IGFBP3, RNF2, PJVK, IFT88, CHMP1A, DRAM1, MAN2B2, NBR1, EMC6, ASAH1, BCL2, RETREG3, LEPR, RETREG2, MAPK15, PRKAG1, RAB5A, VPS37D, USP14, DDIT3, ATAD3A, CSNK2B, KDR, DNAJB1, CLCN7, GLI1, RMC1, RBX1, HEXA, MAP1LC3B2, CTSC, LIPA, BAG1, TBC1D2, HYAL2, ATP6V1A, CD84, FOSL1, PPARGC1A, DPP4, ULK1, CHMP4B, PINK1, ATP5IF1, EXOC1, FBXW5, TCF7L2, GM2A, NRAS, TPCN1, SNX14, VPS33A, TRIM13, GATA1, CLN3, RB1CC1, TPCN2, STK4, FIG4, RAB7A, MAPKAP1, PRKAR2A, MCL1, CHMP7, DCAF12, CLU, GRN, PRKAR2B, RAB1A, MCOLN3, PYGB, TRAPPC12, SQSTM1, MAPK3, TSG101, HSPA1A, DNASE2B, BCL2L13, BMF, VAPA, PRKAA2, RAB5B, STX6, EXOC7, PLAA, NAAA, SIRT2, CDK5R1, PARL, BRSK1, EEF1A1, TRIB3, JMY, CAMK1, PLEKHM1, UVRAG, TICAM1, ATP6V1F, OSBPL1A, DAGLB, IDUA, UBE2D2, PPP2CA, MON1B, CTNNB1, GGH, PLBD2, MAP2K1, ATP6V0D1, CTSK, YY1, SEC24C, SBF2, LAMP2, SNX7, RIPK1, IL6, FUCA2, ATP6V1E2, UBE2G2, STUB1, ATG9A, RHEB, MYO6, STRADA, PTPN2, TP63, SEC23A, TECPR1, HYAL1, SEC24A, RAB9B, ABHD5, CTSZ, HTR2B, BCAS3, PRKD1, HSPA8, MAPK8, FKBP5, MTMR8, GSK3A, RAB17, CALCOCO1, ATP13A2, ST13, MAN2B1, BSG, EXOC3, PDCD6IP, UBE2N, STX17, USP36, CUL4B, MAPKAPK2, LGALS8, TBC1D14, TELO2, CALM1, IFI16, NPRL2, ATP6V0A2, HMOX1, WDR91, LAMTOR4, STAT6, PRTN3, STAT3, ATG7, VAPB, SZT2, WDR45B, MARK4, VCP, CUL3, RUFY4, HSP90AA1, EIF2AK3, KEAP1, ADRB2, NIPSNAP1, EHMT2, PHAF1, TRIM65, NUFIP1, AUP1, YWHAG, RAB39B, TBC1D5, BAD, CCDC88A, MVB12B, IRGM, AGA, ATG4D, TRIM21, CTSH, PEX5, UMAD1, IRS1, BLOC1S1, ARSD, MUL1, CHIT1, BECN2, FUCA1, ATG16L2, GAA, RILP, RAF1, MAP3K7, UFM1, USP10, MCOLN1, LITAF, UCHL1, TRAPPC1, DDRGK1, ACP4, USP13, LEP, PRKAG3, TRIM8, DAPK2, ARSG, C1QBP, ATP6AP2, IKBKB, MAPKAPK3, KLHL20, WHAMM, PPARA, NOD2, CCNE1, CTSO, IGF1R, ZFYVE26, RNF152, CISD2, GPSM1, CTSS, LRPPRC, TSPO, CASTOR1, CIP2A, USP33, RNF216, WASHC1, SNX18, SREBF2, MAPK14, TRAF6, HAX1, STBD1, NFE2L2, BLOC1S2, TRAPPC4, RABGEF1, TRIM16, MTOR, SESN1, LACRT, HAP1, MARCHF5, NLRX1, CHMP4C, PIK3CD, RGS19, DNM1L, PIK3C3, CTSW, NEDD4L, C9orf72, ATP6V0A4, NUPR1, IL10, ACIN1, RAB7B, MARK2, VAMP8, ZFYVE1, RUFY3, ATP6V0B, PIKFYVE, UBE2D3, TBC1D15, ATG4B, YAP1, IFNG, ELAVL1, ATG13, SESN2, MAP2K2, TP53, VMP1, VAMP3, IL17A, BCL2L11, PRKN, ATP6V1H, SKP1, CALCOCO2, NFKB1, SLC38A9, BIRC5, PI4KB, RNF41, HDAC6, EXOC6B, NCOA4, USP35, GORASP2, TXNDC5, CDK1, PIK3CB, RAB26, GLB1, ATL2, TP53BP2, FYCO1, PHB2, CHMP1B, SAMTOR, NIPSNAP2, GPR137B, PRKAR1A, GJA1, CFLAR, DDX5, RAB39A, TMEM74, EIF2AK4, DEPDC5, RALB, PIP5K1B, GALC, PGK1, CTSL, TRAPPC3, FOXK2, INPP5E, CCNB1, TRAF2, VAC14, HS1BP3, RAB4B, PPP1R13L, VDAC1, ATG10, STK38, FEZ2, TMEM41B, PLEKHM2, KIF5B, SIRT6, RACK1, CSNK1A1, EIF4G1, TRIM17, RAB32, CAPZB, WDR24, ATF5, ATP6V1C2, WWTR1, ARIH1, MID2, SPNS1, IRF8, VPS4A, TP73, ATG14, ATP6V1C1, DEPTOR, SPHK2, EXOC1L, VPS11, LGMN, AKT1S1, NAGLU, BIRC2, SMCR8, FNBP1L, EI24, FOS, GATA4, AKT1, SIAE, SEC62, RIPK3, RRAGD, ATG4A, NFKBIA, ITFG2, RUBCNL, USP9X, RAB11A, OPA1, SPATA18, SYNPO2, RELA, CTSG, CASTOR2, TRIM5, WDR45, ATG16L1, TRAPPC8, ERBB2, E2F1, BORCS6, KICS2, SEC31B, ATG12, TREM2, DAXX, ATF6, HSPA1B, USP15, EGFR, NAGA, NEDD4, PAQR3, IRS4, PROM1, TPT1, HYAL3, MTMR4, BRSK2, PCYOX1, DAPK1, HUNK, ATG101, DCN, IFI30, IKBKG, TOM1, UBA5, PRKCQ, ULK2, RAB9A, GSK3B, PRDX6, IL17RB, USP8, TMEM106B, KAT8, AURKA, GBA1, VPS16, SOX2, GFAP, IFT20, NOX4, NPRL3, PRKAB1, STX8, MAGEA6, TUFM, MTMR9, IL10RA, ATP6AP1, PPT2, RNF185, HTT, LMNB1, UFC1, PGAM5, RICTOR, CEBPB, GPLD1, ACP2, WDR59, MVB12A, TRAPPC11, IMMT, SYT11, PTEN, HK2, FUS, PML, DPP7, UBAP1, PLA2G15, SLC25A5, SEC13, RAC1, SREBF1, HTRA2, FBXO7, VPS28, LAMTOR5, NAP1L1, BCLAF1, FUNDC1, GALNS
